Paper: PMC8842075
Source: Rummagene, which extracts columns of genes from supplementary tables. Genes are given as human symbols even where the study used another organism, and not in the table's order.

Column: Table1.XLSX-Table_S1-Table_S1_Outline_of_DNA_methylation-driven_genes
Caption: Click here for additional data file
Genes (100): ALX1, ANKRD18B, ANO5, APOA2, AQP5, ARL14, ARL4D, AXIN2, AZGP1, B3GNT7, BHLHA9, BMP3, BRINP3, CALCA, CEL, CES3, CHST4, CILP2, CLDN1, CLDN10, CPNE8, CSAG1, CTAG2, CWH43, CYP2B6, DAW1, DKK1, DLX6, DMRTA1, DSC3, ELF5, EPHA7, EPHX4, FADS6, FAM181B, FGF20, FOXG1, FZD10, GALNT16, GFRA3, GHR, GPR143, GREB1L, HABP2, HBQ1, HCAR1, HHLA2, INA, KCNA3, KHDRBS2, KLHL34, KLRG2, KRT20, KRT40, KRTAP5-4, LY6G6D, MAGEA1, MAGEA4, MAGEB2, MEP1A, MIOX, MT1E, MYBL2, NAP1L2, NEUROG2, NMU, NOVA1, NPY1R, NT5DC4, PAH, PCDH10, PCP4L1, PGC, POU4F1, PPP1R14A, PRDM13, PTF1A, REP15, RHCG, RIC3, RIPPLY3, RSPO4, SLC22A31, SLC35D3, SLCO4C1, SOX1, SOX14, SPAG17, SRPX2, TBX20, TCN1, TGFBI, TMEM220, TRIM29, VENTX, VSIG2, WDR17, WIF1, ZNF280A, ZNF556

Column: Table1.XLSX-Table_S3-Table_S3_Differential_expression_of_TFs_by_edgeR_package
Caption: Click here for additional data file
Genes (15): DRAP1, FOSL2, FOXA3, GATA4, GLIS2, KLF9, MXD3, NRF1, RAD21, RARA, SIN3A, TFE3, ZNF24, ZNF341, ZNF580

Column: Table1.XLSX-Table_S4-Table_S4_The_result_of_GSVA_of_the_relashionship_between_regulators_and_hall-marked_pathway
Caption: Click here for additional data file
Genes (23): DNMT1, DNMT3A, DNMT3B, DNMT3L, MBD1, MBD2, MBD3, MBD4, MECP2, NEIL1, NTHL1, SMUG1, TDG, TET1, TET2, TET3, UHRF1, UHRF2, UNG, ZBTB33, ZBTB38, ZBTB4, ZFP57
